Paper: PMC6225561
Gene lists read by software from the paper's tables and supplementary files (Rummagene). Names were converted to human gene symbols, whatever the organism studied; row order is not kept.

Column: 13287_2018_Article_1014.nxml--Gene_name
Caption: Functional annotation revealed that 56 proteins were involved in angiogenesis, as presented in Table **2**  Protein identified in fat extract related to angiogenesisPTK2PRCPRHOACOL18A1PMLPDCD6ANXA2MCAMSPARCRNH1COL4A2PLCD1ANPEPPOFUT1GTF2IPPP3CBTHY1COL4A1CSPG4ANXA3GPX1CMA1GPICDH13APODERAP1GPNMBTGFBI
Genes (28): AIMP1 AQP1 ATP5F1B CAV1 CDC42 CLIC4 COL15A1 DCN DDAH1 FN1 HRG HSPB1 HSPB6 HSPG2 ITGAV ITGB1 MYDGF MYH9 NRP1 NUCLEOLIN PARVA PPP3R1 PTPRM RRAS STAT1 TYMP UTS2 WARS1

Column: 13287_2018_Article_1014.nxml--Gene_name_1
Genes (28): ANPEP ANXA2 ANXA3 APOD CDH13 CMA1 COL18A1 COL4A1 COL4A2 CSPG4 ERAP1 GPI GPNMB GPX1 GTF2I MCAM PDCD6 PLCD1 PML POFUT1 PPP3CB PRCP PTK2 RHOA RNH1 SPARC TGFBI THY1
